Paper: PMC12001488
Gene lists read by software from the paper's tables and supplementary files (Rummagene). Names were converted to human gene symbols, whatever the organism studied; row order is not kept.

Column: 12913_2025_12730_MOESM1_ESM.pdf-1-NA
Genes (5): EXOSC2, XK, EXOSC8, EXOSC10, MRPL28
